Paper: PMC12594857
Gene lists read by software from the paper's tables and supplementary files (Rummagene). Names were converted to human gene symbols, whatever the organism studied; row order is not kept.

Column: 41419_2025_8169_MOESM6_ESM.docx-0-Decreased_proteins_from_experiment_1_8
Genes (146): DDX49, NOL10, RBM19, NOP16, ANAPC7, EXOSC2, RRP15, HOXC11, EXOSC7, PWP2, LOXL2, MPHOSPH10, RPL37A, PRR12, NOC3L, WDR46, PAK1IP1, RCL1, DDX56, AATF, ATP6V1G1, WDR43, RRS1, DDX18, BRIX1, RPL27, FCF1, RRP1B, PUM3, DDX24, EXOSC10, NCOR2, GPATCH4, SYNE1, CELF1, MAK16, BYSL, NSA2, GNAI1, WDR12, KANK2, HEATR1, LLPH, DDX52, SUPT4H1, DKC1, DDX10, NOP2, BOP1, RRP1, RRP8, EXOSC3, MRTO4, SMC2, NGDN, USP36, NOP9, GTPBP4, UTP18, UTP23, EXOSC9, TOPBP1, TP53BP1, RECQL, DCAF13, HP1BP3, DDX47, IMP4, DDX54, PWP1, NOP14, NOP58, PARN, SMC4, NOL6, BMS1, ATP1B1, DNTTIP2, MCAT, SORBS3, DDX27, CMSS1, SUV39H2, RBM10, WDR74, EXOSC8, GNL2, UTP20, NLE1, RPL5, UTP4, EXOSC1, ISG20L2, RPL4, GFPT1, ABT1, LIN7C, EXOSC6, AP2A2, UTP11, RRP7A, RRP12, FTSJ3, METAP1, RPL7L1, RIOX1, SPOUT1, NACA, RPF2, PDCD11, ATAD5, TMED9, NAT10, NOC4L, UTP6, OGT, RBM34, UTP14A, PNO1, RSL1D1, PES1, POP1, GNL3, RRP9, TBL3, RPF1, NIFK, DHX37, RBM28, DUSP11, PHF19, EBNA1BP2, SURF6, NUCLEOLIN, NIP7, MAZ, DHX33, REXO4, KRI1, NOP56, NOP53, MYBBP1A, NOC2L, EMG1, SRPK2, PURA

Column: 41419_2025_8169_MOESM6_ESM.docx-1-Decreased_proteins_from_experiment_2_8
Genes (120): SSBP1, DDX56, GNL2, DCAF13, NOSIP, FTSJ3, NONO, ABCD3, WDR26, RBM28, POLR2H, AATF, UTP20, PTDSS1, RPL27A, DDX50, UTP14A, SURF6, BRMS1L, CCDC137, FOXK1, RRP12, NSA2, DDX24, DDX49, METAP1, PUM3, NOC4L, RCL1, GNL3, GAR1, MLF2, GTPBP4, EXOSC7, WDR3, RPL22, MTA2, TRIM28, RRP8, DNTTIP2, PAK1IP1, TBL3, BRIX1, PDCD11, WDR12, NKRF, PSMD7, BOP1, BYSL, NVL, RBM19, POLRMT, TPR, RACGAP1, RSL1D1, IMP3, CMSS1, NOP14, BMS1, EMG1, NOP9, WARS2, DHX37, SF3B3, DDX39A, UTP18, PWP1, DDX18, DIS3, DHX15, WDR74, RPF1, CCDC86, NOP58, CCPG1, DDX27, RPL7L1, HNRNPM, NOP53, RPP30, MRTO4, PACSIN3, IMP4, CHTOP, RBM34, DDX47, MYBBP1A, TMEM43, SNRPB2, CYSRT1, MYO1E, SPOUT1, NGDN, NOL9, EXOSC1, DPY30, CCAR1, FBL, WDR46, CDK2AP1, EBNA1BP2, NIFK, DDX10, DDX54, NOL6, NAT10, HNRNPF, PSMB1, GTF3C3, HNRNPH2, EXOSC10, UTP6, ZNF326, PARN, PES1, SART3, RGPD3, RPF2, DDX17, MPHOSPH6

Column: 41419_2025_8169_MOESM6_ESM.docx-2-Sixty-seven_decreased_proteins_from_experiment_1_and_2_8
Genes (66): DCAF13, RBM28, DDX47, BOP1, RPF2, AATF, DDX54, RPL7L1, PDCD11, PUM3, DDX49, PES1, RRP12, TBL3, EXOSC1, SPOUT1, DDX56, WDR74, DNTTIP2, RRP8, DDX10, DDX18, MYBBP1A, EXOSC10, DDX27, GTPBP4, EBNA1BP2, UTP20, WDR46, WDR12, NOP14, RSL1D1, BRIX1, NOP58, FTSJ3, DHX37, RBM19, EXOSC7, GNL2, NOP53, BYSL, RBM34, RPF1, PARN, DDX24, MRTO4, EMG1, UTP18, NOC4L, CMSS1, PWP1, METAP1, NOL6, PAK1IP1, NSA2, GNL3, NGDN, IMP4, RCL1, UTP6, NIFK, BMS1, NOP9, NAT10, SURF6, UTP14A

Column: 41419_2025_8169_MOESM7_ESM.docx-0-Increased_proteins_from_experiment_1_8
Genes (81): ATAD2, PICALM, TSLIG3A, LUZP1, NOL9, PPHLN1, MACF1, ZBTB40, ARHGEF2, RPS9, ZC3H14, FBXO38, MAU2, EIF2D, FIP1L1, CNOT12, BRD2, RICTOR, MNT, GDI2, IGF2BP1, RBBP5, RALY, RANBP1, KPNA4, YME1L1, FXR1, GIPC1, ACIN1, HMGB3, AHDC1, GEMIN5, MOV10, ANXA5, FAM120A, WIZ, BUD31, SLF1, EEF1G, KAT7, MCRS1, BIRC5, DDX19A, ILF2, EIF3I, SMARCA5, RPA1, RBM15B, PABPC1, DNAJC17, SKIC8, ZNF512B, H2AC18, LRIF1, SYNCRIP, AURKA, VIM, ATAD3A, EP400, APLP2, SRRM2, GNL3L, CMAS, POLR1D, INTS4, NDC1, TRIM33, SRSF11, SAFB2, SMC5, DHX30, THOC6, CPSF6, SMC6, TPX2, THOC3, ERH, KTN1, LARP1, SON, SKP1

Column: 41419_2025_8169_MOESM7_ESM.docx-1-Increased_proteins_from_experiment_2_8
Genes (83): CORO1B, SLU7, ZNF512, RPRD1A, MCM3, RPRD1B, EZH2, ZC3H11A, RBM4, ZDHHC5, PSIP1, USP3, PRPF19, TOX4, EEF1D, AURKA, FUBP1, GTF2I, NELFB, CDCA2, MYH9, YBX3, FARSB, STRAP, RFC1, GNL3L, ZNF593, PPP2R1A, PABPC4, PDCD6IP, RRM1, POM121C, LAMTOR3, ERLIN1, CDC5L, RPN1, TOMM70, MGST3, MYO18A, PYM1, RBM15, RPS7, FOXRED1, KIF5B, H1-5, RFC2, RPN2, H1-1, POLR2I, SQSTM1, SKP1, PA2G4, TOP2B, CIRBP, TJP1, STOM, NOLC1, EEF1G, TPX2, IGF2BP3, DRG1, PLOD1, FLNA, ATP2A2, EIF5B, CTTN, CRNKL1, BAZ1A, H2BC14, USP10, KIF20A, SCIN, H4C1, ZBTB38, LEMD3, AHCTF1, AHNAK, KMT2A, FEN1, KIFC1, MECP2, MYL6, TOP2A

Column: 41419_2025_8169_MOESM7_ESM.docx-2-Increased_proteins_from_experiment_1_and_2_8
Genes (5): TPX2, AURKA, GNL3L, EEF1G, SKP1

Column: 41419_2025_8169_MOESM8_ESM.docx-0-AURKA-binding_proteins_in_chromosomal_region_from_mitotic_cells_treated_with_Act_D_2
Genes (140): ILF3, BOP1, HSPA5, MYO18A, MORF4L2, ESF1, SLU7, AKAP8, TRA2A, POP1, NPM1, KDM2A, PPL, MYO5A, TFAP2A, EMD, SF3A3, RING1, KLHL7, BMS1, RPL4, PHRF1, UBTF, SSRP1, KDM5A, HDGFL2, HNRNPL, HLTF, KIF4A, SORBS2, GTF3C2, NUP153, HSPB1, PRPF6, CUL4A, RPL31, TOP3A, UBA1, RUVBL1, U2AF1, CHD1, URB1, SUZ12, STRBP, RBM39, POLR1A, HSD17B10, SRSF10, ORC1, EHMT1, CORO1C, FXR2, MYH9, YWHAG, RBM25, DDX31, ZNF512B, DSG2, FMR1, MAFF, RPL19, SUB1, HNRNPK, SVIL, SAFB2, RPL11, CCDC9, CAPZB, RPS3A, MATR3, LMNB2, PWP1, BRD3, ASH1L, PLEC, ASPM, RPL28, RBM17, LMNB1, CENPH, SYNE2, AHDC1, HELLS, NUCLEOLIN, TUFM, AP2B1, SMARCD1, KPNA2, CBX1, YWHAB, CDC73, XPC, MCM3AP, CRNKL1, MECP2, SMC2, CHAF1B, MKI67, MTA2, RCC1, PAF1, MAFK, CENPC, KIF20A, TFIP11, SMC1A, SMARCA4, NSA2, NUFIP2, PINX1, BLM, HNRNPC, ZNF644, RCN1, KIF23, SF3B1, CWC22, ZNF318, ZFHX3, NFIC, RAN, PPP1R10, RPS23, SDAD1, SMARCE1, HNRNPH3, ACTL6A, SETX, U2SURP, SRSF4, NSD2, SMARCC2, SNRPD3, SORBS3, HNRNPU, BRD1, SMARCA5, PHGDH, NKRF, ZBTB21

Column: 41419_2025_8169_MOESM8_ESM.docx-1-AURKA-binding_proteins_in_chromosomal_region_from_mitotic_cells_treated_with_BMH-21_2
Genes (138): CDCA8, NOP58, H2BC12, SMC2, TEX10, TMPO, HNRNPA1, KDM2A, TOP1, NUMA1, CENPB, SON, UBTF, AURKB, DDX17, PARP1, MYBBP1A, PRPF6, PRPF19, THRAP3, SF3B2, SAFB, SRRM2, AHCTF1, TOP2B, NOP56, EBNA1BP2, EFTUD2, MATR3, RBMX, LMNA, BOP1, LMO7, RRP1, RSL1D1, RRS1, SENP3, ACIN1, CCDC86, PHIP, SRSF6, EIF4A3, DDX3X, MISP, PKM, RPL7, DDX54, DEK, MTFP1, DHX9, MDC1, HSPA9, RRP8, NAT10, XRCC6, H2AC20, DDX23, H2BC5, EMD, NOC3L, RBM14, NUCLEOLIN, NOLC1, DDX21, RPL4, SLTM, INCENP, H2AC25, HNRNPA3, HNRNPU, KIF22, CENPV, PRPF8, H1-5, DDX27, H1-4, PHRF1, LMNB2, CHD4, RACGAP1, EEF1A1, H2BC15, PLEC, LMNB1, FBL, H1-0, H1-1, DKC1, DDX5, DNTTIP2, ALB, MYH9, H1-3, H2BC18, SSRP1, SNRNP200, UBA52, DDX56, BRWD1, H2BC26, SUPT16H, DDX50, RPL7A, TPX2, MYO1C, MAK16, BAZ1B, RPL6, PRP4K, SRSF7, GNL3, TOP2A, MKI67, DDX18, DIDO1, HP1BP3, SMARCA5, NOL6, RPL8, KPNB1, RPL18, CDC5L, KHDRBS1, SMC1A, RPL13, HNRNPM, ZNF326, RRP12, RPL10A, SAFB2, TRA2B, H2AX, HNRNPA2B1, NPM1, NOP2, BCLAF1, GTPBP4, ATP5F1B

Column: 41419_2025_8169_MOESM8_ESM.docx-2-AURKA-binding_proteins_in_chromosomal_region_from_mitotic_cells_treated_with_CX5461_2
Genes (213): ASPM, RPS23, MAFF, ZNF281, RPL4, ESF1, CWC22, RPL29, HNRNPU, SF3A2, PINX1, POLR2B, UTP18, RBM17, SUN2, WDR33, SUZ12, ASH1L, TAF15, BCLAF1, PPP1R10, RAN, YWHAG, CCDC9, BMS1, LMNB1, BLM, SF3A3, FMR1, ZNF106, RIF1, PHLDB2, SETX, KIF23, SORBS3, INA, CDC73, RBM25, RSL1D1, AKAP8, NOL10, DHX30, NOL6, NCBP2, NUP153, CCDC86, MYH9, POP1, UTP6, SSRP1, EIF4A3, HNRNPD, PRP4K, LMNB2, PABPC1, ZNF512B, YWHAB, KDM5A, MIS18BP1, PHF3, THRAP3, RCC1, MORF4L2, MISP, RPL7, RPL14, POM121C, RBM34, PHGDH, SENP1, ZNF644, AP2B1, SPEN, SDAD1, TRA2A, RPL23, CRNKL1, SMC1A, NSD2, DDB1, ATAD2B, NGDN, RPL31, RCN1, STRBP, CENPC, SMARCA4, EED, DNTTIP2, PHF14, RBBP6, SYNE2, HDGFL2, KLHL7, DDX21, MYO1E, RPS7, RUVBL1, RPL8, SMC2, PPIL1, SUB1, SRSF4, CHD1, CFL1, SART1, NOP58, HLTF, ZC3H11A, MCM3AP, NOC3L, SMARCE1, BRD1, SLTM, HNRNPC, U2AF1, SMOC1, ZBTB38, HOXC11, SMCHD1, H3-7, FBL, XPC, FNBP4, PNN, NKRF, KDM2A, PRPF4, SMARCA2, SMARCD1, NOP53, URB1, TFIP11, U2SURP, EHMT1, CHAF1B, SGO2, MYO18A, SMC5, CBX3, MATR3, SLU7, ZNF638, POLR1A, NUFIP2, GTF3C2, NOP14, LMO7, IFI16, AHDC1, FIP1L1, MPHOSPH8, IMP4, ZBTB21, ZNF318, HELLS, LIMA1, ELAVL1, CEBPZ, CHD2, CKAP2, KMT2B, NIPBL, TOP3A, CHD4, NSA2, FXR2, UTP3, SORBS2, CAPZB, LEMD2, ZFHX3, HSD17B10, SMARCC2, NOP2, PPHLN1, NUCLEOLIN, DHX15, MYO5A, SRSF10, RPS14, HNRNPH3, SMC3, UBTF, PHIP, FAM111B, MYBBP1A, BOP1, NOL8, MECP2, RSF1, NUP214, ALYREF, MKI67, PHRF1, TRIP12, UBA1, BANF1, BRD3, HNRNPL, SCAF11, DIDO1, TUFM, FXR1, DDX31, NCOA5, USP36, SVIL, PAF1, ACIN1, CORO1C, CBX8, CENPH
